Paper: PMC11270251
Gene lists read by software from the paper's tables and supplementary files (Rummagene). Names were converted to human gene symbols, whatever the organism studied; row order is not kept.

Column: jox-14-00050.nxml-Table_1-CYP
Genes (5): CYP2E1 CYP2D6 CYP2A6 CYP4A11 CYP2B6
